Paper: PMC3118168
Gene lists read by software from the paper's tables and supplementary files (Rummagene). Names were converted to human gene symbols, whatever the organism studied; row order is not kept.

Column: 1471-2105-12-166-S6.XLS-SUPP_TABLE_MLPA_PROBES-Probe
Caption: observed were smaller than those previously reported. Figures are available in the Additional File **6**  Additional file 6List and details of used MLPA probes for validating new mosaic rearrangements  Click here for file
Genes (9): PRKRIP1 HIPK2 USP8 EPAS1 UBN2 SCN3B GRIA2 GRAMD1B PRKN
